Source: Rummagene, which extracts columns of genes from supplementary tables. Genes are given as human symbols even where the study used another organism, and not in the table's order.

Genes (5): NDUFB6, SERPINB1, CACNA1A, SI, MITF
Column: jofnem-54-046.nxml--Abbreviation
Caption: Index (MI), and Basal Index (BI), CI showcases soil health and levels of disturbance (**Table 1**)  Nematode ecological indices, c-p groups, and interpretationMIEISICIBI

Paper: PMC9676675
